Paper: PMC11062696
Source: Rummagene, which extracts columns of genes from supplementary tables. Genes are given as human symbols even where the study used another organism, and not in the table's order.

Column: medi-103-e38005-s001.docx-0-Genes
Genes (19): ATP7A, ATP7B, CDKN2A, DBT, DLAT, DLD, DLST, FDX1, GCSH, GLS, LIAS, LIPT1, LIPT2, MTF1, NFE2L2, NLRP3, PDHA1, PDHB, SLC31A1
